Paper: PMC10766183
Gene lists read by software from the paper's tables and supplementary files (Rummagene). Names were converted to human gene symbols, whatever the organism studied; row order is not kept.

Column: pgen.1010850.s020.xlsx-Fig_S11D-Chemostat
Caption: Numerical values used for graphs in Figures and Supplemental Figures.(XLSX)  Click here for additional data file
Genes (17): RPS13 RPS28 RPS25 RPS26 RPS24 FAU RPS16 RPS29 RPS17 RPS23 RPS15 RPS21 RPS18 HTR1E RPS27 RPS20 RPS19
